Source: Rummagene, which extracts columns of genes from supplementary tables. Genes are given as human symbols even where the study used another organism, and not in the table's order.

Genes (17): DPP4, EPHA4, KIR3DL2, STAT3, BCL11A, PLS3, NEDD4L, VCAN, SATB1, STAT4, TGFBR2, TOX, JUNB, TWIST1, CD52, DNM3, BCL2
Column: v1.xml-Table_1-Gene

Paper: PMC3954533
